Paper: PMC10250376
Gene lists read by software from the paper's tables and supplementary files (Rummagene). Names were converted to human gene symbols, whatever the organism studied; row order is not kept.

Column: 41431_2023_1331_MOESM1_ESM.docx-1-Gene
Caption: of CAKUT could be identified in 8/86 (9%) cases (Table 2 and Supplementary Table **1**)  Supplementary Material
Genes (9): ACTL9, CD44, CFAP251, DNAH8, FOXL2, MYO15A, NUP133, SREBF1, TUFM

Column: 41431_2023_1331_MOESM1_ESM.docx-2-Gene
Caption: of CAKUT could be identified in 8/86 (9%) cases (Table 2 and Supplementary Table **1**)  Supplementary Material
Genes (5): CLCN5, NUP133, PLOD2, RP1L1, XPNPEP3
